Paper: PMC11996883
Gene lists read by software from the paper's tables and supplementary files (Rummagene). Names were converted to human gene symbols, whatever the organism studied; row order is not kept.

Column: jci-135-181659-s295.pdf-58-ACD
Genes (28): ATM, BCOR, CBX7, CDKN2B, CSN2, DLX6, E2F3, ERG, FBXW7, HMGB1, IL6, JUN, KDM4D, LAYN, MAPK14, MYLK, NRAS, PBRM1, PPP1CA, RAD50, RNF8, SETBP1, SRSF2, TCF20, TET2, TNFRSF19, TTI2, XRCC1

Column: jci-135-181659-s295.pdf-58-AHCY
Genes (28): ATR, BCORL1, CDC25A, CDKN2C, CSNK1A1, DNMT3A, E2F7, ETV1, FEN1, HMGN1, IL6R, KAT5, KDM5A, LIG3, MAPKAPK2, NAF1, NUAK1, PHF6, PPP4R2, RAD51, RNF168, SF3B1, STAG2, TELO2, TGFB1, TOP1, U2AF1, XRCC5

Column: jci-135-181659-s295.pdf-58-AHNAK2
Genes (28): ATRIP, BMI1, CDC25B, CHEK1, CSNK1E, DUSP1, EHBP1, ETV6, FOXO4, HMGN2, ING5, KAT6A, KDM5B, LMNB1, MCTP1, NBN, OXTR, PIAS1, PPP4R3A, RASGEF1B, RPA1, SIK1, STAT1, TEN1, TGFBR1, TOPBP1, UBE2N, ZBTB7A

Column: jci-135-181659-s295.pdf-58-AKR1B1
Genes (28): ATXN10, BRCA1, CDC25C, CHEK2, CSNK2A1, DUSP3, EHMT1, EXO1, GADD45A, IRAK2, KAT6B, KDM6B, LTBP2, MDC1, MLH1, NEK1, PALB2, PIF1, PRKACA, RB1, RTEL1, SIRT1, STAT3, TENT4B, TINF2, TP53, UBTD1, ZBTB48

Column: jci-135-181659-s295.pdf-58-AKT1
Genes (27): AURKA, BRCA2, CDK1, CHUK, CTC1, DUSP4, EHMT2, EXOSC3, GATA2, HRAS, IRAK3, KAT8, KLF4, LTBP3, MDK, MORF4L1, NEK4, PIK3C2A, PRKACB, RBBP8, RUNX1, SMAD2, STK11, TLR2, TP53BP1, UCHL1, ZCCHC8

Column: jci-135-181659-s295.pdf-58-AP2M1
Genes (29): BABAM1, BRD7, CDK6, CIAO2B, CXCR2, DUSP11, ENY2, EZH2, GATA4, IDH1, ITGB3, KCNA1, KLF11, MAD2L2, MDM2, MRE11, NFKB2, PARN, PINX1, PTEN, REST, RUNX3, SMG1, STN1, TERF1, TLR6, TP53I13, USP15, ZRSR2

Column: jci-135-181659-s295.pdf-58-ARF1
Genes (28): BARD1, BRF1, CDKN1A, CLSPN, DCLRE1C, EPHA3, FANCF, GIT2, IDH2, ITSN2, KDM2B, KRAS, MAP2K3, MDM4, MSH2, NHP2, PARP1, PLA2R1, RAB3B, RFC1, RUVBL1, SOCS1, SUZ12, TERF2, TLR9, TRAF6, USP28, ZSCAN9

Column: jci-135-181659-s295.pdf-58-ARID3A
Genes (27): BBC3, BRIP1, CDKN1C, CNOT6, DKC1, E2F1, ERCC1, FBXO5, H2AX, IGFBP5, JAK1, KDM4A, KSR2, MAP4K1, MTOR, NOP10, PARP2, POT1, RAB14, RHOA, RUVBL2, SOCS3, TBX2, TERF2IP, TMEM9B, TRIM28, WRAP53

Column: jci-135-181659-s295.pdf-58-ASXL1
Genes (27): BCL6, BUB1, CDKN2A, CRISPLD2, DLX2, E2F2, ERCC2, FBXO31, HAS1, IKBKB, JAK2, KDM4B, LATS1, MAPK8, MYC, NOTCH1, PAXIP1, PPM1D, RAD17, RIF1, SERPINE1, SPRY2, TBX3, TERT, TNFRSF17, TTI1, WT1

Column: jci-135-181659-s295.pdf-59-ABL1
Genes (16): BIRC3, CALR, CIITA, DICER1, FANCC, FBXW7, IDH1, KLF2, MYC, NPM1, POT1, RHOA, SF3A1, STAT3, TNFRSF14, XPO1

Column: jci-135-181659-s295.pdf-59-ASXL1
Genes (16): BRAF, CARD11, CREBBP, DNMT3A, FANCD2, FLT3, IDH2, KLHL6, MYCN, NRAS, PRPF40B, RIT1, SF3B1, STAT5B, TP53, XRCC2

Column: jci-135-181659-s295.pdf-59-ATM
Genes (16): BRCA1, CBL, CSF1R, EGR2, FANCE, GATA2, IKZF1, KRAS, MYD88, PALB2, PTEN, RPS15, SLX4, TBL1XR1, TPMT, ZMYM3

Column: jci-135-181659-s295.pdf-59-B2M
Genes (16): BRCA2, CD79A, CSF3R, ERCC4, FANCF, GNA13, IL7R, MAP2K1, NF1, PDGFRA, PTPN11, RRAGC, SMC1A, TCF3, TRAF3, ZRSR2

Column: jci-135-181659-s295.pdf-59-BCL2
Genes (14): BRINP3, CD79B, CXCR4, ETV6, FANCG, GNAS, JAK2, MAPK1, NFKBIE, PHF6, RAD21, RUNX1, SOCS1, U2AF1

Column: jci-135-181659-s295.pdf-59-BCOR
Genes (14): BRIP1, CDKN2A, DDX3X, EZH2, FANCL, HNRNPK, JAK3, NOTCH1, PLCG1, RAD51, SETBP1, SRSF2, TET2, U2AF2

Column: jci-135-181659-s295.pdf-59-BCORL1
Genes (15): BTK, CEBPA, DDX41, FANCA, FANCM, ID3, KIT, MPL, NOTCH2, PLCG2, RAD51C, SF1, STAG2, TNFAIP3, WT1

Column: jci-135-181659-s295.pdf-60-ABL1
Genes (6): CALR, MYCN, PDGFRA, RIT1, SRSF2, U2AF2

Column: jci-135-181659-s295.pdf-60-ASXL1
Genes (8): CBL, HNRNPK, KRAS, MYD88, PHF6, RUNX1, STAG2, WT1

Column: jci-135-181659-s295.pdf-60-BCORL1
Genes (8): CSF1R, FBXW7, IL7R, NOTCH2, PTEN, SF3A1, TP53, ZRSR2

Column: jci-135-181659-s295.pdf-60-BIRC3
Genes (8): CSF3R, FLT3, JAK2, MPL, NPM1, PTPN11, SF3B1, TPMT

Column: jci-135-181659-s295.pdf-60-BRAF
Genes (8): DDX3X, GATA2, KIT, MYC, NRAS, RAD21, SMC1A, U2AF1

Column: jci-135-181659-s295.pdf-61-ABL1
Genes (19): ABL1, BCL6, BCORL1, CBFB, CD79B, CSF1R, DOT1L, ESR1, GATA1, IKZF1, KIT, MAP2K1, NOTCH1, PDGFRA, RAD21, SETD2, SRSF2, TET2, U2AF2

Column: jci-135-181659-s295.pdf-61-ASXL1
Genes (19): ABL2, BCR, BRAF, CCNB3, CDC25C, CSF3R, EBF1, ETNK1, GATA2, IKZF3, KRAS, MPL, NPM1, PHF6, RB1, SF1, STAG2, TINF2, UBA2

Column: jci-135-181659-s295.pdf-61-ASXL2
Genes (19): AKT3, BRAF, BRINP3, CCND1, CDKN2A, CTCF, EED, ETS1, GATA3, IL7R, LEF1, MSH2, NRAS, PIK3R1, RELN, SF3A1, STAT3, TLX1, USH2A

Column: jci-135-181659-s295.pdf-61-ATRX
Genes (19): ALK, BRD3, CALR, CDKN2B, CIC, DDX41, ELANE, ETV6, HNRNPK, JAK1, LYL1, MSH6, NSD1, PRPF40B, RPL10, SF3B1, SUZ12, TLX3, USP7

Column: jci-135-181659-s295.pdf-61-BCL11B
Genes (18): ARHGAP26, BRD4, CBL, CEBPA, CREBBP, DNM2, EP300, EZH2, HRAS, JAK2, KMT2A, MYB, NSD2, NT5C2, PRPF8, SH2B3, TAL1, TP53

Column: jci-135-181659-s295.pdf-61-BCL6
Genes (18): AXL, CAMTA1, CCND3, CREBBP, DNMT1, EPOR, FBXW7, IDH1, JAK3, KMT2C, MYD88, NUDT15, PTEN, RUNX1, SMC1A, TCF3, TPMT, WT1

Column: jci-135-181659-s295.pdf-61-BCOR
Genes (19): BCL2, CBFA2T3, CD79A, CRLF2, CSF1R, DNMT3A, ERG, FLT3, IDH2, KDM6A, KMT2D, NF1, PAX5, PTPN11, SETBP1, SMC3, TERT, U2AF1, ZRSR2

Column: jci-135-181659-s295.pdf-62-ESRRA
Genes (12): FGFR2, HMGA2, KAT6A, MECOM, MYC, NTRK3, PDGFB, PPARG, RBM15, RUNX1T1, TERT, TSLP

Column: jci-135-181659-s295.pdf-62-ETV1
Genes (12): FGFR3, IL2RB, KMT2A, MET, NCOA2, NUMBL, PDGFRA, PRKACA, RELA, SS18, TFE3, TYK2

Column: jci-135-181659-s295.pdf-62-ETV4
Genes (12): FGR, IL3, MALT1, MRTFA, NOTCH1, NUP214, PDGFRB, PRKCA, RET, STAT6, TFEB, USP6

Column: jci-135-181659-s295.pdf-62-ETV5
Genes (12): FOXO1, IL3RA, MAML2, MRTFB, NOTCH2, NUP98, PICALM, PRKCB, ROS1, TAF15, TFG, VGLL2

Column: jci-135-181659-s295.pdf-62-ETV6
Genes (12): FUS, INSR, MAST1, MSMB, NRG1, NUTM1, PIK3CA, PTK2B, RSPO2, TAL1, THADA, YWHAE

Column: jci-135-181659-s295.pdf-62-EWSR1
Genes (11): GLI1, JAK2, MAST2, MUSK, NTRK1, PAX5, PKN1, RAF1, RSPO3, TCF12, TLX3

Column: jci-135-181659-s295.pdf-62-FGFR1
Genes (11): GLIS2, JAZF1, MEAF6, MYB, NTRK2, PAX8, PLAG1, RARA, RUNX1, TCF3, TMPRSS2

Column: jci-135-181659-s295.pdf-65-ASXL1
Genes (18): ATM, ATRX, BCOR, BCORL1, BRCC3, BUB1B, CBL, CEBPA, CEBPB, CREBBP, CSF3R, CUX1, CXCL12, CXCR2, CXCR4, DNMT3A, EPO, EZH2

Column: jci-135-181659-s295.pdf-65-FLT3
Genes (18): GNAS, GNB1, HBB, IDH1, IDH2, IL17RA, JAK2, KDM6A, KRAS, LUC7L2, MYD88, NPM1, NRAS, PHF6, PKLR, PPM1D, PTPN11, RAD21

Column: jci-135-181659-s295.pdf-65-RUNX1
Genes (18): SETBP1, SETD2, SF1, SF3B1, SH2B3, SMARCD2, SMC1A, SMC3, SRCAP, SRSF2, STAG2, STAT3, TET2, TFR2, TP53, TUBB1, U2AF1, ZBTB33

Column: jci-135-181659-s298.xlsx-Figure_12-Unnamed_0
Genes (9): ASXL1, ATM, DNMT3A, GATA2, PPM1D, SF3B1, TET2, TP53, U2AF1
